Paper: PMC10752644
Source: Rummagene, which extracts columns of genes from supplementary tables. Genes are given as human symbols even where the study used another organism, and not in the table's order.

Column: WNL-2023-001676.nxml-Table_1-Gene_ID
Genes (21): KCNN4, RHOB, H3C6, BIN1, ABCA7, HOXA3, NXN, IRS2, ADAM10, RHBDF2, HAND2, TREML2, ANK1, APOE, PAX3, BDNF, GP1BB, HOXB6, MAP4K1, TREM2, SIX3

Column: WNL-2023-001676.nxml-Table_2-Gene_ID
Genes (9): APOE, HOXA3, NXN, ID1, TREML2, ADAM10, TREM2, ABCA7, BDNF
